Paper: PMC10243217
Gene lists read by software from the paper's tables and supplementary files (Rummagene). Names were converted to human gene symbols, whatever the organism studied; row order is not kept.

Column: Table_1.xlsx-Sheet1-Gene_Symbol
Caption: ERGs with correlation scores >5 from the GeneCards database (https://www.genecards.org/), which are available in **Supplementary Material S1**  The list of endoplasmic reticulum stress-related genes  Click here for additional data file
Genes (1343): TYR, TXNRD1, ELOVL1, HSPA1A, AMFR, RIC3, TRAPPC9, UGGT2, HTRA2, EXT1, KCNH2, RORA, SHC1, HP, ELOVL7, MOSPD2, BNIP1, ATP2A1, OPA1, ZFAND2B, EBP, USP19, LAMA2, KCNQ1, KCNMA1, ABCC6, LGALS1, EPO, TLR4, STK25, NDRG1, TXNDC12, NR1H2, RAP1GDS1, EEF2, ELOVL4, NF1, EPAS1, DDHD1, OXT, EEF1D, G6PC1, UGT1A10, GDF15, SOAT1, KCNJ5, PIGA, KDELR2, NHLRC1, TP53, CYP51A1, SEC13, EZH2, UBC, ERGIC2, PKD1, TXNDC5, ZFYVE1, APOB, BDNF, DDOST, ACTA1, RPS6KA3, ATP7A, GBA1, UBQLN1, MEF2A, PON1, DNAJB11, SGSH, RTN4, PLA2G6, PDHA1, MZB1, HERPUD2, CASP1, BRSK2, CASP12, LMAN1L, LMAN2, S100A1, ATP2A2, RYR1, XBP1, ALB, PPP1R15B, FAAH, G6PC3, RNF5, NOX4, FOS, RFT1, SEC31A, EGF, TMEM43, ADCYAP1R1, ATF6, PIEZO1, TG, CYB5R3, SEC22B, BAG3, ELOVL3, HACL2, GTF2I, IL1B, RPS27A, SLC8A3, PKM, PRKCQ, ROCK1, ATP2A3, NOL3, ALPP, G6PD, USP9X, JPH3, UFD1, TMEM259, SEC31B, ALDH3A2, ACSL4, CDK5, PTPRC, RNF13, TRPM8, JPH4, DNAJB9, FKRP, CCL2, VCP, SRP54, TRPC1, ULBP1, SUMF2, CDKN1B, ITPR1, SORL1, SMN1, NCSTN, RTN2, BET1, TMED7, CTNNB1, PLG, EDN1, MSRA, SEC23A, RPE65, G3BP1, GRIN2B, PSEN2, DAB2IP, BSG, DDIT3, BRCA1, ERN2, HMOX2, PLN, ALG2, ADCYAP1, TRDN, GPER1, TREM2, CAST, AKAP9, PDIA5, PGRMC1, RRBP1, F5, ATXN3, TMX3, PTK2, MAP2K3, NGF, NAGLU, PNPLA6, PDIA2, DYRK1A, UGT1A1, ARF1, COLGALT1, FOXO3, SCAPER, STX17, FGF21, G3BP2, KNG1, PTP4A1, HLA-DRB1, C2CD2L, SSR2, HLA-DRA, OSBPL3, ALG1, EDEM1, KCNE1, PRKAA1, IL2, RHOA, AGRN, DYSF, NOD2, EP300, ACER1, NRG1, LDHA, BAG6, SCAP, COPG1, LONP1, DNAJB1, CCND1, RINT1, EMC7, APP, ESYT2, ACSL3, TBXAS1, PROS1, CDC42, PRDX5, PPIA, ERN1, MX1, GOLPH3, PML, ITPR3, TMEM117, HSD11B1, P4HB, CUL3, SELENOS, BTRC, LNPK, CERT1, SPAG5, ERMARD, AHCYL1, NQO1, SEC23B, OSBP, EMC10, UBB, GBA2, OXTR, MR1, SLC9A1, FOXRED2, CAV1, DAD1, PINK1, C1R, SNTA1, TRAPPC4, ICMT, CRH, SRPRB, CD59, KCNJ2, LSG1, DNAJA1, PRKCA, DHDDS, SEC61A1, ITGB1, KRTCAP2, TLR3, GABARAPL2, DPM3, HLA-B, COL7A1, EMC3, SYT2, MDM2, GABARAPL1, ATP1A1, CREB3L4, PPP3CA, UBE2J2, CHRM3, PTGIS, SEC23IP, STAT1, GSK3B, MAP2K1, PABPC1, ACTG1, MMGT1, ZFYVE27, GPX1, HTR2A, EIF4G1, PLCG1, BCL2L1, TNFSF10, SERP1, HYOU1, GBF1, TRPV4, IGF2BP1, HAX1, PXN, NUPR1, F10, GOLGB1, BCL2, NPC2, SMPD2, CYP2D6, BACE1, GABRA1, CAMK2D, BAK1, CAMLG, C1S, NPM1, ORAI1, KCNA2, TGFB1, STAT3, CDKN1A, CD36, CYCS, RTN3, HADHB, HSPG2, EIF2AK1, TRAPPC11, UCHL1, SEC24D, EIF2AK4, CCN2, MAPK1, ENPP1, TIA1, CANT1, PTPA, TNFRSF1A, PIK3R1, FGFR4, VCAM1, UMOD, UNC93B1, ELOVL2, CASP9, PRKCSH, PARK7, PRDX3, BIRC2, INSIG2, TM7SF2, THBS4, TRAPPC5, CYBB, BLZF1, SCYL1, ASL, SDF2L1, UBQLN2, F7, GFPT1, SHH, UGT1A5, IL10, XDH, UGT1A8, PCK1, CES1, ABCG1, PLA2G4A, REEP4, PLPP3, ERLEC1, COPB2, EGFR, JKAMP, VAPA, UBE2N, TMED1, DLG1, BRCA2, HCRT, CHAT, EMC6, USO1, CDH2, UFL1, EIF4E, CYP2C19, GH1, LPCAT3, TRPM4, SCFD1, GRIN1, LGI4, MAOB, CYBA, SLC37A4, STING1, EOGT, DPM1, TTF2, PRDX2, CAMK2G, TMCO1, VPS33A, GRP, SHISA5, MAPK3, YKT6, PDCD6, VAPB, EEF1B2, ZMPSTE24, CLN8, PTPN11, BBC3, SLC2A4, OMA1, KRAS, MAPT, TLR9, CD4, GANAB, INSIG1, STARD3NL, NOS1, ACE, HLA-A, KDR, MUC1, DUSP19, GATA1, TECRL, ADAMTSL1, RER1, GLA, SDHB, SOD1, RARA, ATM, HACE1, CTSD, MAN1A1, PDLIM1, OS9, FGFR3, PLA2G4C, CD74, ATG14, YY1, ATG9A, BGLAP, SERP2, IAPP, CDKAL1, DSP, TERT, PPP1CA, KMT2B, ANKLE2, HSPB1, CRAT, ANXA2, CFLAR, KCNB1, ATP2C1, RPS3, PREP, RPS6, SELENOK, JAK2, PCNA, INSR, NIBAN1, EMC2, FOXO1, CNIH4, RMP64, WWOX, CISD2, ERLIN2, CYP2B6, TGFA, UFM1, MICB, MTTP, NLRP1, RAB10, P3H4, MFN2, PLD3, NCLN, CACNA1A, TMEM33, SORT1, MAPKAPK2, INS, DPM2, PKP2, SMPD4, AGR3, SGPP1, EIF2B5, TEX2, ESR1, NGLY1, ACBD3, TRIB3, OSBPL8, MAP1LC3B, FBN1, CACNA1C, SREBF1, MTDH, DAPK1, CRHR2, STARD5, PTGS1, TFG, EMC8, MYRF, CYP2A6, ERP44, PIGS, JPH1, RNF185, TJP1, CALHM1, ARL6IP5, NPPA, ADIPOQ, VCPIP1, LMNA, FMR1, AGR2, STARD3, CAPN3, GPX7, CAV3, DGAT1, HSP90B1, PDE5A, CACNA1S, RPLP0, MAPK14, SCAMP5, SEC61B, SETD2, TRA, UQCRFS1, CHERP, ERAP2, QDPR, MMP2, RUVBL2, RAB2A, HTR1A, SERPINH1, UGT1A4, PPARGC1A, TARDBP, AGT, FN1, EGR1, TGM2, COMT, AKAP6, PLP1, HRC, RCN1, ACSF3, SEC22A, PIK3CA, SRP68, LRIT3, PPARA, B2M, NAT8, SLC8A1, GHRL, CYP1A2, CASP3, HSPA4, TRAM2, RAB1B, RYR3, TFEB, TIAL1, IL6, MYH7, SACM1L, RNF183, SRL, MAPK8IP1, MAP2K6, ELAVL1, PSMA7, CCDC88B, MLEC, ATF4, USP14, C3orf52, P3H1, PIGC, COL2A1, MIA2, FLT3, POFUT1, VIM, TUSC3, CTSB, TAPBP, YWHAE, MTOR, KIF1C, CLCC1, BMP2, FASLG, UBE2D1, PACS2, RCN2, CP, HERPUD1, CASR, STUB1, MAN2B1, NAPA, GSTP1, DES, MYLK, CASC3, CANX, HMGB1, KDELR1, E2F1, NDUFS8, SSR1, DLD, BCAP31, FUS, QRICH1, REEP1, MAP3K5, TNFRSF10B, PRKRA, SERPINI1, HACD2, APOA1, PDZD8, NACA, PPP1R15A, NOX5, XIAP, STIM1, EMD, CDK5RAP3, HLA-C, SAR1B, GORASP1, PRKCD, TRAM1, SLC2A1, CDK1, NPLOC4, POMP, CYP3A4, AQP11, IGF1, HSPA1B, TFRC, TOR1AIP1, VMP1, MEF2C, UBE2G2, IL1RN, PRKAB1, VCL, NOS3, CLGN, PITPNB, NSDHL, PMAIP1, NUP210, UGT1A6, MAPK13, TAOK3, PURA, CEBPB, TRAPPC2, SRC, PTPN2, TTN, STK39, LAMP2, AGPAT2, COL13A1, COL4A1, DELE1, PIK3CG, LBR, ERGIC3, GRIA1, HSPD1, DNAH8, LGALS3, CNR1, GRIN2A, ECPAS, BCL2L11, RAB1A, ATL3, SEC16A, OXSR1, DHCR7, VAMP1, LMNB1, SIRT2, DLAT, SELP, ATL1, NPPB, LDLR, HSPA13, HUWE1, HM13, DUOXA1, SPAST, ORMDL3, IFNG, ABL1, DNAJB2, DDX3X, CSTB, VWF, RET, ARRB1, H6PD, KDSR, MGST1, ALPL, CHRNE, SP1, ATF3, CCL4, STEEP1, YWHAZ, GCH1, CDIPT, NOTCH3, PARP1, ARFGAP2, GPX8, PNKD, INPP5K, CLN5, SRPRA, ATF1, SEC24C, COPB1, PMM2, PMEL, NFE2L1, CASP2, SERPINA2, CASP8, PTEN, PALS1, MATN3, SEC22C, RYR2, PIGB, JPH2, RNF186, LEP, DERL2, TAP2, CYP21A2, CYB5R4, NR3C1, TXNIP, PDIA4, LRRC59, SQSTM1, MAP2K7, LPL, CYP17A1, CDH1, CDK2, CDKN3, KPNB1, UGGT1, HTR3A, LRPAP1, PIGN, PRKAA2, DNAJC3, MMP9, LRRK2, ANXA5, CFTR, UVRAG, CAMK2A, GJA1, TMEM208, FKBP1A, ATR, EIF2AK2, TTR, ASPH, CCDC88A, SYVN1, HTT, GET1, PSMD2, GOSR2, BAD, F8, TMTC3, ENTPD5, FGF2, CPT2, ACTC1, NBAS, MYOC, SVIP, ATF6B, RPA1, VDR, AIMP1, TOR1B, PIK3R2, NFE2L2, GFAP, SIL1, TF, SRP14, ABCD4, TRIM13, LIN28A, SCN1A, TMX2, GET3, KCNN4, YIF1A, TMED2, MIA3, EMC9, TMCC1, CHEK1, STT3B, SCN10A, MAP3K7, PITPNM1, CGRRF1, NOS1AP, PRL, UBQLN4, SELENON, SNAP25, SLC6A1, ERP29, SSR3, SERPINE1, EMC1, CDKN2A, POGLUT2, WFS1, MET, VKORC1, PIGH, DHCR24, SNCA, TOR1AIP2, PDIA3, CERS6, RETREG1, UGT1A7, RSAD2, HSPA9, HNRNPU, HSD11B2, PRDX4, SIGMAR1, PCSK6, CPQ, UBA5, COPA, UBXN2B, ERMP1, KCNQ2, KL, EPHX1, CYP2E1, SLN, SOD2, ZDHHC6, SAMD8, CREBRF, FANCD2, SPTLC1, PDIA6, PROC, HMOX1, GSR, KTN1, TRPV1, OPRM1, TRAPPC12, ADAMTS13, EIF5A, NOS2, AGTR1, VAMP7, PCSK9, RACK1, HSPA2, PLOD3, SLC25A1, SLC6A4, DBH, CAT, KPNA2, CRYAB, ZW10, CREBBP, PLEKHF2, MCL1, APOE, IGF1R, YBX1, LPCAT1, BECN1, PKD2, ERO1B, HNRNPK, MANF, PIGT, UBXN8, YTHDF2, ATP5MK, PRNP, C9orf72, HSD17B12, ELN, SCP2, PPARG, ERO1A, ATP13A2, UBE2K, YIF1B, ALG13, TBL2, GRAMD1B, PRDX1, SMPD1, NFKB1, MPO, CALM1, SCARA3, PEMT, SLC37A1, MYDGF, S100A9, ABCA1, CLU, LIPC, YOD1, AKR1B1, NDUFS4, G6PC2, SEC24B, ESYT1, CBY1, RAF1, HFE, SPP1, AFG3L2, LMAN1, CALM2, TMED9, POMC, SGK1, IL1A, ANKS4B, VKORC1L1, RAB6A, CREB1, PRDX6, RPN1, SLC4A1, AVP, MUC5AC, ABCC8, CYP1B1, SEC11A, CTH, ERBB2, SLC27A2, DERL3, SAR1A, UBE2D2, MSRB1, TMX1, KDELR3, CREB3, PEX11B, PPM1L, REEP5, TLR2, MARCHF6, AIFM1, TRPM2, PRKD1, UFC1, DRD1, FKBP4, HMGCR, F2, ALG11, TANGO2, HLA-DPB1, GRAMD1A, ATP13A1, NPC1, SI, HSD17B10, SIRT1, MSRB3, USE1, COPE, MAN1B1, RHBDD1, TMED4, NSFL1C, DNAJC10, UGT1A9, MAPK9, PTGS2, MECP2, GORASP2, NCK2, ARSA, TRAF6, CHP1, SREBF2, KEAP1, PLOD1, GAPDH, DNAJB14, SDHA, BCAP29, MAPKAP1, HSPA1L, DPAGT1, FICD, ALG14, TGFBR1, JSRP1, PREB, HRAS, PPIF, TSPO, NLRP3, TECR, USP13, CYB5A, CYP19A1, TAPBPL, COMP, STIM2, CR1, JAGN1, SGPP2, PRKDC, FKBP14, PDHB, EMC4, DEGS1, OPRD1, SEC63, CASP7, SGF29, POMT2, UBE2J1, GPR37, SLC35B1, MAP1LC3A, CALM3, EPM2A, ZDHHC4, DDRGK1, HACD3, PSENEN, GCLC, CCK, FAF2, CLN3, FLNB, DNAJB12, DST, MTHFR, HDAC6, ATF2, HNF4A, RNF139, BRAF, ANK2, IL15RA, SCN5A, F3, RPN2, RASGRF2, GSTM1, CALR, MYO9A, TMED10, AKT1, NPY, UBAC2, KCNE2, FBXO6, TRIP11, ANK1, NR4A1, TAP1, HSP90AA1, FKBP5, ATG7, ATXN2L, TMEM214, SRI, TPM1, WDR83OS, HLA-G, DNM1L, DAXX, VMA12, SSR4, SERPINC1, EIF2B1, CLCN1, EDEM3, DSPP, NRAS, VEGFA, SPCS2, VRK2, TRPA1, GOLGA2, JUN, ICAM1, TMEM67, UBE2D3, CXCL8, SLC39A7, RNF19B, MYC, NOTCH2, DCSTAMP, TLR7, MAOA, MPPE1, CARD14, SEL1L, SYNCRIP, PIGK, IL18, UBL4A, LACC1, DGAT2, BID, DICER1, SESN2, SEC62, AUP1, FAM120A, ARL6IP1, BOK, RNFT1, HSF1, PARP16, CLN6, FURIN, GADD45A, DMPK, EIF2S1, VHL, NOTCH1, NR3C2, SOD3, DRD2, PRKN, CRP, PON2, TNF, RAB3GAP1, ATL2, POMT1, LAMP1, RAC1, SEC61G, PARG, HSPA8, PPIB, MBTPS2, PIK3C3, NSF, STXBP1, SET, SRP72, MOGS, UBA52, AGER, P4HTM, IKBKG, GABARAP, IER3IP1, SURF4, YIPF5, H2AX, GLUD1, BAX, MICA, KCNIP4, STAU1, EIF2AK3, THBS1, SEC24A, CKAP4, FAS, VMA21, ATP1A3, MYH6, HSP90AB1, ITPR2, CASP4, APEX1, SLC1A1, HMGCLL1, SIRT3, FITM2, UGT1A3, STT3A, ERAP1, MGAT2, HSPA6, CALU, AGPAT1, PLOD2, NCK1, DERL1, ACTB, ERP27, RPL10, TRAF2, MAPK8, VDAC1, TXN, TSC1, RAB18, FKBP1B, TOR1A, CYP1A1, STIP1, C6orf120, CIRBP, CRHR1, SERPINA1, LRP2, GET4, F9, COL1A1, CASQ2, ELOVL5, OLR1, UBXN4, SFTPC, CCDC47, CYP2C9, LRP6, PEF1, DYNC1H1, SLC39A14, ACP1, HIF1A, ARSH, FKBP10, TMBIM6, RTN1, EDEM2, SELENOT, TRAP1, SGTA, MBTPS1, GPAT3, CREB3L2, ABCD1, BCL2L10, PTPN1, SCD, BCHE, SOAT2, RELA, ZC3H12A, KRT8, KCNJ11, POR, CSNK2A1, LMBRD1, CAPN2, DMD, DHX36, HSPA5, STX18, POP1, TRAPPC3, ERLIN1, CREB3L1, TEX264, HGSNAT, UCP2, MCFD2, NR1H3, BSCL2, MAP2K4, TESPA1, MAPK10, GPI, TH, ATXN2, CREB3L3, EEF1A1, PSEN1, STX5, SELENOF, GOSR1, ADRB2, CASQ1, ACER3, RPTOR, GPAA1
